Paper: PMC6862319
Source: Rummagene, which extracts columns of genes from supplementary tables. Genes are given as human symbols even where the study used another organism, and not in the table's order.

Column: cb9b00402.nxml--SENPs
Caption: in their subcellular localization, substrate specificity, and selectivity for SUMO precursor processing versus deconjugation (**Table 1**)  Biological Properties of SENPsSENP1SENP2SENP3SENP5SENP6SENP7
Genes (6): SENP2 SENP6 SENP1 SENP5 SENP3 SENP7
